Gene lists read by software from the paper's tables and supplementary files (Rummagene). Names were converted to human gene symbols, whatever the organism studied; row order is not kept.

Genes (24): ABO, ALMS1, BCL6B, CASP8AP2, FCGBP, HTT, IFNL4, IGFBP2, LACTBL1, MOB2, MROH8, MUC19, MUC2, NBPF1, NPIPB3, NR1H2, NRG1, PKD1L2, RFLNB, RYBP, SAMD1, SHANK3, THSD7B, TMEM247
Column: baw124.nxml--GENE
Caption: by gene names and genomic positions, we obtained the missing sequences for 24 genes (**Table 2**)  Missing gene segments in GRCh38ABOTHSD7BTMEM247IFNL4PKD1L2NR1H2ALMS1BCL6BHTTLACTBL1NPIPB3IGFBP2MOB2ATGGMROH8CGCGGGGCCCTGTCTATRYBPGACAAGAAGAGCCCGACCNRG1SHANK3CASP8AP2FAM101BNBPF1SAMD1MUC19MUC2FCGBP

Paper: PMC5009343
